Paper: PMC10538240
Source: Rummagene, which extracts columns of genes from supplementary tables. Genes are given as human symbols even where the study used another organism, and not in the table's order.

Column: 13256_2023_Article_4145.nxml--Type_of_driver_alterations
Genes (5): ALK, BRAF, EGFR, MET, ROS1
